Paper: PMC4047213
Source: Rummagene, which extracts columns of genes from supplementary tables. Genes are given as human symbols even where the study used another organism, and not in the table's order.

Column: NIHMS549979-supplement-2.xls-Tabelle1-Eo_Locksley
Genes (32): IL1RN, ADAM19, HSPG2, S100A9, CD24, DOK2, MARCO, PRG2, NCF4, CYSLTR2, RETNLB, CSF2RA, SIRPA, EBI3, F5, CXCL2, SLA, CSF1R, MMP15, CLEC4A, CCR3, NOS2, IRF1, IL10RB, NCF2, ITGAX, EPX, IRF5, SLC26A2, GATA1, CTSH, HCK

Column: NIHMS549979-supplement-2.xls-Tabelle1-Baso_Locksley
Genes (36): PGLYRP2, FYB1, GPR34, IL7, FCER1A, ITK, CCL3, ADGRG3, IL15, CSF1, GZMB, P2RY1, CYP11A1, IL18R1, IL18RAP, CPA3, RGS1, HCST, TNFRSF18, IL6, EMB, LAT2, IL5, TEC, IL33R, C3AR1, GATA2, CD244, CCL4, JAK2, HRH4, IL4, CCR2, TLR1, ISG20, CTSG

Column: NIHMS549979-supplement-2.xls-Tabelle1-Eo_baso_Locksley
Genes (22): ADAM8, ABCG1, SOCS1, CD52, RGS2, FCGR2B, SORL1, TMSB4X, CTSE, FCER1G, CRLF3, ALOX5AP, LYN, FFAR2, FCGR3B, CCL17, SRGN, BTK, LTB4R, TLN1, TYROBP, CRLF2

Column: NIHMS549979-supplement-2.xls-Tabelle1-NAKAJIMA_MAST_CELL
Genes (29): TSPAN4, CMA1, CAPG, PHLDA2, PEBP1, CCL2, HPGD, PRDX1, CTSG, CLEC3B, CALB2, DUSP14, PLAT, CAVIN1, KIT, CLU, VAT1, LGALS3, GATA2, RGS10, FCER1A, ALAS1, SIGLEC6, MAOB, GDF15, TRIB2, GPNMB, CYP1B1, ENPP2

Column: NIHMS549979-supplement-2.xls-Tabelle1-NAKAJIMA_EOSINOPHIL
Genes (20): SYNE1, CCL4, PTGDR2, P2RY14, SMAD7, ALOX15, IL5RA, TFF3, CCR3, RNASE2, SLC29A1, CLC, OLIG2, PNPLA6, CREM, CFD, CNR2, ADGRE1, MARCKSL1, CAMK1

Column: NIHMS549979-supplement-2.xls-Tabelle1-REN_E2F
Genes (48): UNG, MYC, PRKDC, NAP1L4, CENPA, RRM1, RBL1, CHEK1, MAD2L1, CSTF1, BARD1, PTTG1, POLD1, MCM6, SUPT4H1, PCNA, MCM3, TK1, RFC4, MSH2, ORC1, MLH1, RB1, E2F3, BUB3, RAD54L, CDK2, POLA2, TOP2A, CBX5, TP53, CDC25A, H2AZ1, CDC6, E2F2, BRD2, RPA3, RAD51, UMPS, TTK, RFC2, MCM5, FEN1, H2AX, DUT, RFC3, CENPE, CCNA2
